Source: Rummagene, which extracts columns of genes from supplementary tables. Genes are given as human symbols even where the study used another organism, and not in the table's order.

Genes (1603): A2ML1, AADACL3, AADACL4, AADAT, ABCA12, ABCA4, ABCA8, ABCA9, ABCC12, ABCC9, ABCG8, ABI3BP, ACADL, ACAN, ACCSL, ACE2, ACOT12, ACR, ACSBG2, ACSM2A, ACSM4, ACSM5, ACTL8, ACTN2, ADAD1, ADAM11, ADAM12, ADAM2, ADAM32, ADAM7, ADAMTS14, ADAMTS18, ADAMTS20, ADAMTS8, ADAMTS9, ADAMTSL3, ADCY10, ADCY2, ADCY6, ADGB, ADGRB3, ADGRF1, ADGRF4, ADGRF5, ADGRG2, ADGRG4, ADGRL2, ADGRV1, ADIG, AFAP1L1, AFP, AGBL1, AGBL4, AGR2, AGXT2, AHSG, AICDA, AIF1L, AIPL1, AK7, AK8, AKR1B10, AKR1C2, AKR1D1, ALB, ALDH1A3, ALDH1L1, ALDH1L2, ALDH3A1, ALDH7A1, ALK, ALLC, ALPG, AMBP, AMHR2, ANGPTL2, ANGPTL7, ANHX, ANK2, ANKFN1, ANKRD18B, ANKRD29, ANKRD33, ANKRD34C, ANKRD62, ANO1, ANO2, ANTXR1, ANXA13, AOX1, APLN, APOB, APOC3, APOL5, AQP2, AQP4, AQP8, AR, ARFGEF3, ARHGAP28, ARHGAP36, ARHGAP40, ARHGEF15, ARHGEF16, ARHGEF25, ARHGEF38, ARID3C, ARL5C, ARMC9, ARNT2, ARR3, ARSF, ARSH, ARSL, ARTN, ASIC2, ASIP, ASPN, ASS1, ATP10B, ATP13A5, ATP1A2, ATP1B4, ATP2C2, ATP5MJ, ATP6V0A4, ATP6V1B1, ATP8A2, AXDND1, B3GALT5, B4GALNT1, B4GALNT2, BARHL1, BARX2, BATF2, BCL2A1, BCL6B, BCO1, BDKRB1, BDKRB2, BEND6, BEST3, BHMT, BHMT2, BMP7, BMPER, BMPR1B, BNC1, BPIFA1, BPIFA2, BPIFA3, BPIFB1, BPIFB2, BPIFB3, BPIFB4, BPIFB6, BPIFC, BRDT, BTBD16, BTN1A1, BTNL2, BTNL9, C10orf53, C10orf90, C12orf56, C13orf42, C18orf63, C19orf81, C1QTNF7, C1orf226, C1orf87, C1orf94, C22orf23, C22orf42, C2CD4D, C2orf72, C3orf70, C7, C7orf57, C8A, C8B, C9orf152, C9orf43, CA10, CA12, CA5A, CA7, CABP1, CABP2, CACHD1, CACNA1B, CACNA1C, CACNA1S, CADM3, CADPS, CAGE1, CALB2, CALCA, CALCR, CALHM1, CAMKV, CAP2, CAPN11, CAPN13, CAPN14, CAPN6, CAPN8, CARD16, CASQ1, CASQ2, CASR, CATSPERD, CATSPERT, CCDC148, CCDC158, CCDC190, CCDC200, CCDC27, CCDC33, CCDC38, CCDC40, CCDC60, CCDC63, CCDC68, CCDC80, CCDC83, CCL14, CCN4, CCNB3, CD163L1, CD1E, CD207, CD276, CD5L, CDC20B, CDC45, CDCA2, CDCP2, CDH11, CDH13, CDH16, CDH17, CDH3, CDH5, CDH6, CDO1, CEACAM20, CECR2, CELA2B, CELA3B, CES3, CES5A, CFAP107, CFAP144, CFAP206, CFAP20DC, CFAP263, CFAP43, CFAP52, CFAP57, CFAP61, CFAP65, CFAP69, CFAP77, CFAP91, CFAP96, CFB, CFI, CGNL1, CHDH, CHGA, CHGB, CHIA, CHL1, CHRDL2, CHRM4, CHRNA5, CHRNB3, CHRNB4, CHST3, CIB4, CIBAR2, CIDEA, CIMAP1A, CIMAP1C, CIMAP3, CIMIP1, CLCA1, CLCA2, CLCNKA, CLDN10, CLDN11, CLDN12, CLDN14, CLDN18, CLDN19, CLDN4, CLEC4M, CLIC6, CLMP, CLSTN2, CLUL1, CMPK2, CMYA5, CNBD2, CNDP1, CNGA1, CNGA2, CNGA3, CNKSR3, CNTN2, CNTN3, CNTN4, CNTNAP4, CNTNAP5, COL11A2, COL12A1, COL14A1, COL15A1, COL16A1, COL1A1, COL1A2, COL21A1, COL22A1, COL23A1, COL24A1, COL25A1, COL28A1, COL2A1, COL4A1, COL4A5, COL4A6, COL5A1, COL6A3, COL6A5, COL8A1, COX16, CPA1, CPA2, CPA4, CPA6, CPEB1, CPN1, CPS1, CPXM2, CRB1, CRIPTO, CRNN, CRYAA, CRYBB2, CRYM, CSF3, CSMD2, CSRNP3, CSRP2, CST9, CSTA, CTCFL, CTNNA3, CTSV, CTTNBP2, CXCL12, CYP11A1, CYP11B2, CYP17A1, CYP19A1, CYP1A1, CYP26B1, CYP27B1, CYP27C1, CYP2E1, CYP2F1, CYP39A1, CYP3A4, CYP3A43, CYP46A1, CYP4A11, CYP4A22, CYP4B1, CYP4F11, CYP4X1, CYP8B1, CYS1, DAB2IP, DAO, DAW1, DBI, DCC, DCDC1, DCDC2, DCLK1, DCLK3, DCT, DCX, DDAH1, DDC, DDR2, DDX25, DDX4, DENND2B, DEPDC4, DEUP1, DGKI, DHRS2, DIO1, DIO2, DIPK2B, DLGAP2, DLL4, DMBT1, DMC1, DMRT1, DMRTB1, DNAH10, DNAH12, DNAH14, DNAH2, DNAH3, DNAH5, DNAH6, DNAH8, DNAH9, DNAI1, DNAI7, DNAJB13, DNAJB8, DNAJC22, DNASE1L3, DNER, DNMT3B, DOC2B, DOCK1, DQX1, DRC11, DRC11L, DRC3, DRC5, DRD1, DSC3, DSCAML1, DSG1, DSG2, DSG3, DSG4, DUOX2, DUSP29, DYNC1I1, DYTN, DZIP1, E2F7, EBF2, ECM2, ECRG4, ECT2L, EDA2R, EFCAB6, EFCAB8, EFR3B, EGFL6, EGFR, EHF, EIF4E1B, ELF5, ELMOD1, ELOVL2, EML1, EMP2, ENO4, ENPEP, ENPP1, ENPP6, ENPP7, ENTREP1, EPB41L4B, EPCIP, EPHA10, EPHA2, EPSTI1, ERBB4, ERC2, ERICH6B, ERN2, ESM1, ESRP1, ESRRB, ESYT3, ETNPPL, ETV3L, ETV4, ETV5, EVX1, EXD1, EXOC3L4, EYA1, EYA2, EYA4, F10, F11, F3, FABP1, FABP3, FABP6, FAIM2, FAM107A, FAM135B, FAM149A, FAM163A, FAM186A, FAM186B, FAM217A, FAM221B, FAM47E, FAM78B, FAM9B, FANCD2OS, FAT2, FAT3, FAXC, FBLIM1, FBN1, FBP2, FBXL2, FBXO27, FBXO47, FBXW10, FBXW10B, FBXW12, FCAMR, FCN2, FCRL4, FER1L5, FER1L6, FERMT1, FERMT2, FGA, FGD5, FGF1, FGF9, FGL1, FHAD1, FILIP1, FKBP10, FLG2, FLRT2, FNDC8, FOLR1, FOXF1, FOXI1, FOXN4, FRAS1, FREM1, FRG2C, FRMD5, FRMD7, FRMPD1, FRMPD2, FRMPD4, FSD2, FST, FSTL4, FXYD3, FYB2, FZD4, GABBR2, GABRA3, GABRB3, GABRE, GABRP, GABRQ, GABRR1, GADL1, GAL, GALNT15, GALNT16, GALNT8, GALNTL5, GALP, GARIN1B, GARIN2, GARIN4, GAS2L2, GCKR, GCM2, GCNT3, GDA, GDPD2, GDPD4, GHR, GHRHR, GJA5, GJB3, GJB4, GJB5, GJC1, GJD2, GLDN, GLP2R, GLRA1, GLRA2, GLRA3, GLT8D2, GNG4, GOLT1A, GP2, GPC3, GPNMB, GPR137C, GPR151, GPR156, GPR158, GPR173, GPR176, GPR179, GPR26, GPR45, GPR50, GPR83, GPRC5A, GPRIN2, GRAMD2A, GRB7, GREB1, GREB1L, GRHL2, GRHL3, GRIA1, GRID2, GRIK3, GRIN2A, GRIN2B, GRM4, GRM5, GRM6, GRM7, GRM8, GSG1, GSG1L, GUCA1A, GUCY2C, GUCY2F, GXYLT2, GYG2, GYS2, HABP2, HECW1, HEPHL1, HERC5, HFM1, HHIPL2, HHLA1, HHLA2, HIF3A, HMCN1, HMGA2, HMGB2, HMGCS2, HNF1B, HNF4A, HOGA1, HORMAD2, HOXB6, HOXB9, HOXC12, HOXC6, HPCA, HPDL, HPSE2, HPX, HRC, HRG, HROB, HS3ST2, HS6ST2, HSD17B2, HSPA12A, HSPB7, HTR1D, HTR2A, HTR2C, HTR3C, HTR4, HTR5A, HUNK, HYDIN, IFI44, IFI44L, IFI6, IFIT1, IFIT3, IFITM3, IGDCC3, IGF1, IGF2BP1, IGFN1, IGLON5, IGSF1, IGSF21, IGSF5, IHO1, IL12B, IL13, IL17D, IL17RD, IL17RE, IL22RA1, IL23R, IL36R, ILDR2, INA, INHBA, INMT, INSRR, IP6K3, IQCH, IQGAP3, IQUB, ISG15, ISX, ITGA11, ITGA8, ITIH2, ITIH3, ITIH5, ITIH6, ITPRID1, IYD, IZUMO1, JCAD, KASH5, KAZN, KCNA10, KCNB1, KCNC1, KCNE4, KCNG4, KCNH1, KCNH5, KCNJ9, KCNK1, KCNK16, KCNS2, KCNS3, KCNU1, KCTD19, KDR, KIAA1210, KIAA1217, KIAA1549L, KIAA1755, KIF12, KIF17, KIF18B, KIF6, KIRREL1, KLB, KLF17, KLHL10, KLHL31, KLHL38, KLK10, KLK13, KLK4, KLK5, KLK7, KNCN, KNG1, KPNA7, KRABD1, KRT12, KRT13, KRT14, KRT15, KRT16, KRT24, KRT25, KRT27, KRT28, KRT3, KRT31, KRT33A, KRT33B, KRT34, KRT36, KRT37, KRT38, KRT4, KRT40, KRT6A, KRT6B, KRT6C, KRT71, KRT74, KRT75, KRT76, KRT81, KRT82, KRT84, KRT85, KSR2, LACTBL1, LAD1, LAMA1, LAMA3, LAMA4, LAMB4, LAMC2, LAMC3, LAMP3, LARP6, LBP, LCTL, LDB2, LDHC, LGI1, LGI2, LGI3, LGR5, LHCGR, LHFPL1, LHFPL6, LHX1, LHX6, LHX9, LIFR, LIMCH1, LIN28B, LINGO2, LINGO4, LIPG, LNP1, LONRF2, LPIN3, LPO, LRGUK, LRIG3, LRIT2, LRIT3, LRP2, LRP2BP, LRP4, LRP5, LRRC10, LRRC15, LRRC2, LRRC36, LRRC49, LRRC55, LRRC74A, LRRC9, LRRN3, LRTM2, LSM3, LTK, LURAP1, LVRN, LY6E, LY6K, LYPD6B, MAGEA11, MAGEC1, MAJIN, MAOB, MAP1B, MAP3K19, MAP6, MAPT, MARVELD3, MASP1, MASP2, MAT1A, MATCAP2, MATN2, MATN3, MATN4, MB, MC2R, MC3R, MCHR1, MEGF10, MEGF11, MEIOB, MEP1A, MEP1B, MET, MFAP2, MFAP5, MID1, MINDY4, MIP, MLIP, MLPH, MMD2, MMP13, MMP2, MMP20, MOBP, MOCOS, MOG, MOGAT2, MOK, MOV10L1, MPP2, MPP3, MPP4, MPPED1, MPPED2, MRGPRX1, MRO, MROH2B, MROH9, MS4A10, MS4A15, MS4A4A, MS4A8, MTUS2, MUC13, MUC16, MUC17, MUC19, MUC22, MUC3A, MUCL3, MUSK, MYBPC1, MYCBPAP, MYH1, MYH13, MYH15, MYH2, MYH4, MYH6, MYH7, MYH8, MYLK2, MYLK4, MYMK, MYO18B, MYO1A, MYO1H, MYO3A, MYO5C, MYOC, MYOCD, MYOG, MYOM3, MYOT, MYOZ3, MYPN, MYRFL, MYRIP, MYT1, MYT1L, NALCN, NAV2, NCKAP5, NCMAP, NCR3LG1, NCS1, NDST3, NDUFA1, NDUFB3, NDUFS4, NDUFS5, NEK10, NEK2, NEK5, NEUROD2, NFASC, NGF, NKAIN1, NKAIN2, NKAIN4, NLRP10, NLRP11, NLRP13, NLRP14, NLRP4, NLRP5, NLRP7, NLRP8, NLRP9, NMUR2, NOS1, NOS1AP, NOS2, NOSTRIN, NOVA1, NOVA2, NOX5, NPAS2, NPAS4, NPHP1, NPHS1, NPNT, NPPA, NPY1R, NR1H4, NR1I2, NR5A1, NR5A2, NRAP, NRCAM, NRG4, NRK, NRSN1, NSG2, NT5C1A, NTF3, NTM, NTNG1, NTRK2, NTRK3, NTSR2, NUTM1, NWD1, NXN, OAS1, OAS2, OAS3, OBP2B, OCLN, OCSTAMP, ODAD2, OGN, OIT3, OLFML2A, OLFML3, ONECUT2, OPALIN, OPCML, OPN5, OR1K1, OTOA, OTOGL, OTOP1, OTUD7A, OTX2, OVCH2, OVOL2, P3H2, P4HA3, PADI1, PADI3, PAEP, PAGE4, PAK5, PALM2AKAP2, PAMR1, PAPOLB, PAPPA, PAQR5, PARVA, PASD1, PAX7, PBK, PCARE, PCDH19, PCDHA2, PCDHB5, PCK1, PCOLCE2, PCSK1, PDE10A, PDE11A, PDE1C, PDE6A, PDE6C, PDGFRA, PDILT, PDLIM3, PDPN, PDYN, PDZRN4, PEBP4, PEG3, PEX5L, PFKFB1, PGC, PGLYRP3, PGLYRP4, PGPEP1L, PHF21B, PHKA1, PHLDB1, PIEZO2, PIMREG, PIR, PIRT, PITPNM3, PIWIL1, PIWIL2, PIWIL3, PKD1L2, PKDREJ, PKHD1, PKNOX2, PLA1A, PLA2G2A, PLA2G2C, PLA2G2D, PLA2G2F, PLA2G3, PLA2G4D, PLA2G4E, PLA2G4F, PLA2G5, PLA2R1, PLCB4, PLD5, PLEKHA4, PLEKHA6, PLEKHD1, PLEKHG4B, PLEKHH2, PLEKHS1, PLG, PLIN1, PLP1, PLPP2, PLPP4, PLS3, PM20D1, PNLDC1, PNLIPRP1, PNMA5, PNMA8A, PNPLA3, POPDC1, POU2F3, POU3F2, POU6F2, PPEF1, PPEF2, PPM1E, PPM1J, PPP2R2C, PRAC2, PRAME, PRAMEF1, PRAMEF12, PRB3, PRDM12, PRDM16, PRDM7, PRELP, PRKAA2, PRKAG3, PRMT8, PRND, PRODH, PRODH2, PROM1, PROZ, PRR23C, PRR23E, PRRG3, PRSS54, PRSS55, PRTG, PSG2, PSG3, PSG4, PSG5, PSG8, PSG9, PSORS1C1, PTCHD1, PTGR1, PTPN21, PTPN3, PTPRB, PTPRD, PTPRQ, PTPRR, PTPRT, PWWP3B, PYGO1, R3HDML, RAB3B, RAD21L1, RAET1E, RANBP17, RAPGEF4, RASL12, RASSF8, RBBP8NL, RBFOX2, RBFOX3, RBMXL2, RBP1, RD3, RDH12, REEP1, RELN, REM1, REN, RERG, RFLNA, RFX4, RFX6, RFX8, RGR, RGS22, RGS4, RGSL1, RHBDL2, RHBDL3, RHBG, RHOJ, RHPN2, RIMKLA, RIPK4, RNASE2, RNASE3, RND1, RNF128, RNF150, RNF17, RNF212B, ROBO4, ROPN1B, ROS1, RPL23, RPL26, RPL34, RPTN, RSAD2, RSPO1, RTBDN, RTL1, RTL9, RXFP1, RXFP2, RXRG, RYR3, S100A2, S100A7A, S100A8, SAG, SAGE1, SALL4, SAMD13, SAMD5, SAXO2, SCAND3, SCEL, SCG3, SCG5, SCHIP1, SCN10A, SCN11A, SCN2A, SCNN1G, SCUBE1, SCUBE2, SDK1, SEC14L6, SEC16B, SEL1L2, SELE, SEMA6D, SERPINA10, SERPINA11, SERPINA12, SERPINA3, SERPINA4, SERPINA5, SERPINB13, SERPINB5, SERPINB7, SERPING1, SERTAD4, SFTPA1, SFTPA2, SGCG, SGK2, SH2D4A, SH2D5, SH3D19, SH3GL2, SH3GL3, SHANK2, SHBG, SHC4, SHCBP1L, SHISA2, SHISA9, SHISAL1, SIM2, SIX4, SLC12A3, SLC12A5, SLC13A2, SLC13A3, SLC13A5, SLC14A2, SLC15A1, SLC16A12, SLC16A2, SLC17A3, SLC17A4, SLC17A8, SLC19A3, SLC1A2, SLC22A10, SLC22A2, SLC22A7, SLC22A8, SLC22A9, SLC24A2, SLC24A5, SLC25A18, SLC25A27, SLC25A41, SLC26A3, SLC26A4, SLC26A5, SLC26A9, SLC28A2, SLC28A3, SLC2A10, SLC2A2, SLC2A7, SLC30A10, SLC30A8, SLC35F1, SLC35F4, SLC36A3, SLC38A8, SLC39A12, SLC44A3, SLC45A2, SLC47A2, SLC4A10, SLC4A11, SLC4A9, SLC5A1, SLC5A11, SLC5A12, SLC5A4, SLC6A1, SLC6A13, SLC6A14, SLC6A20, SLC6A5, SLC7A14, SLC7A2, SLC7A3, SLC7A4, SLC7A9, SLC9A2, SLC9A4, SLC9C2, SLCO1A2, SLITRK2, SMAD6, SMC1B, SMIM21, SMOC2, SMYD1, SNAP25, SNRPD1, SNTG2, SNX31, SOHLH1, SORBS2, SORCS1, SORCS2, SOST, SOX1, SP6, SPACA1, SPACA3, SPACA7, SPAG17, SPARCL1, SPATA3, SPATA31E1, SPATA31F1, SPATA31G1, SPDEF, SPHKAP, SPINK5, SPMAP2, SPMIP5, SPMIP6, SPO11, SPPL2C, SRD5A2, SRL, SRPX2, ST18, ST6GALNAC5, ST8SIA2, ST8SIA3, ST8SIA5, STAB2, STARD13, STC2, STEAP2, STK31, STK32A, STMN4, STOX2, STRA6, STRC, SULT1C2, SULT4A1, SUN3, SUN5, SUSD5, SV2B, SVEP1, SVOP, SVOPL, SYCE1, SYCP1, SYN3, SYNDIG1, SYNDIG1L, SYNPO2L, SYPL2, SYT13, SYT14, SYT6, SYT9, SYTL5, TAF7L, TANC1, TAT, TBC1D21, TBR1, TBX1, TBX15, TBX20, TBX4, TBX5, TCHHL1, TCP11, TDRD1, TDRD12, TEAD1, TEAD4, TECTB, TEKT1, TEKT3, TEKT5, TEKTL1, TENM2, TERB1, TERB2, TEX11, TEX14, TEX15, TEX35, TF, TGM4, TGM5, TGM6, TGM7, THAP10, THPO, THSD4, THSD7B, THY1, TICRR, TIE1, TIMP3, TIMP4, TINAGL1, TINCR, TJP1, TLCD5, TLE6, TLN2, TM4SF1, TMC1, TMC2, TMC3, TMC7, TMEM100, TMEM125, TMEM130, TMEM132B, TMEM150C, TMEM163, TMEM178A, TMEM213, TMEM233, TMEM247, TMEM266, TMEM82, TMEM98, TMPRSS2, TMPRSS4, TNC, TNFAIP6, TNN, TNNI1, TOM1L1, TOMM7, TOPAZ1, TOX3, TPH1, TPH2, TPTE2, TRIM29, TRIM31, TRIM42, TRIM55, TRIM63, TRMT9B, TRPA1, TRPC5, TRPM1, TRPM8, TRPV3, TRPV6, TSBP1, TSLP, TSPAN1, TTLL6, TTLL9, TUBA3E, TULP1, TULP2, TXN, TXNRD3, UBE2QL1, UBE2U, UGT3A1, UGT3A2, UMOD, UNC13A, UNC13C, UNC45B, UNC5D, UNC79, UNC80, UNC93A, UPK1B, UQCRB, USP43, VASH2, VAT1L, VIPR2, VN1R1, VSIG10L, VSTM2A, VSTM4, VSX2, VTCN1, VTN, VWA3A, VWA5B1, WDR31, WDR64, WDR72, WDR87, WDR88, WDR93, WEE2, WFDC3, WFDC5, WIPF3, WNK3, WNK4, WNT4, WNT8A, WNT8B, WSCD1, WSCD2, XDH, XIRP1, XIRP2, XKR5, YAP1, YBX2, YOD1, ZBBX, ZDHHC15, ZFPM2, ZMAT4, ZNF215, ZNF233, ZNF334, ZNF423, ZNF454, ZNF488, ZNF492, ZNF534, ZNF560, ZNF610, ZNF667, ZNF704, ZNF705G, ZNF750, ZNRF4, ZP2, ZPLD1, ZSCAN31, ZSCAN5C, ZYG11A
Column: 1471-2105-16-S13-S10-S5.xlsx-Gene_trim_remDup_25-CFTR

Genes (1632): A2ML1, AADACL3, AADACL4, AADAT, ABCA12, ABCA4, ABCA8, ABCA9, ABCC12, ABCC9, ABCG8, ABI3BP, ACAN, ACCSL, ACE2, ACOT12, ACOX2, ACR, ACSBG2, ACSM2A, ACSM4, ACSM5, ACSM6, ACTL8, ACTN2, ACTN3, ADAD1, ADAM11, ADAM12, ADAM2, ADAM32, ADAM7, ADAMTS12, ADAMTS14, ADAMTS18, ADAMTS20, ADAMTS8, ADAMTS9, ADAMTSL3, ADCY10, ADCY2, ADGB, ADGRF1, ADGRF4, ADGRF5, ADGRG2, ADGRG4, ADGRG6, ADGRL2, ADGRV1, ADIG, AFAP1L1, AFP, AGBL1, AGBL4, AGR2, AGXT2, AHRR, AHSG, AICDA, AIF1L, AIPL1, AK7, AK8, AKR1B10, AKR1C2, AKR1C8, AKR1D1, ALB, ALDH1A3, ALDH1L1, ALDH1L2, ALDH3A1, ALDH7A1, ALK, ALLC, ALPG, AMBP, AMHR2, AMPD1, ANGPT4, ANGPTL2, ANGPTL7, ANHX, ANK2, ANKFN1, ANKRD18B, ANKRD29, ANKRD33, ANKRD34C, ANKRD62, ANO1, ANO2, ANO4, ANTXR1, ANXA13, AOX1, APLN, APOB, APOC3, APOL5, AQP2, AQP4, AQP8, AR, ARFGEF3, ARHGAP28, ARHGAP36, ARHGAP40, ARHGEF15, ARHGEF16, ARHGEF25, ARHGEF38, ARID3C, ARL5C, ARMC3, ARMC9, ARNT2, ARR3, ARSF, ARSH, ARSL, ASIC2, ASIP, ASPN, ASS1, ATP10B, ATP13A5, ATP1A2, ATP1A4, ATP1B4, ATP2C2, ATP6V0A4, ATP6V1B1, ATP8A2, AXDND1, B3GALT5, B4GALNT1, B4GALNT2, BARHL1, BARX2, BATF2, BCL2A1, BCL6B, BCO1, BDKRB1, BDKRB2, BEST3, BHMT, BHMT2, BMP7, BMPER, BMPR1B, BNC1, BPIFA1, BPIFA2, BPIFA3, BPIFB1, BPIFB2, BPIFB3, BPIFB4, BPIFB6, BPIFC, BRDT, BTBD16, BTN1A1, BTNL2, C10orf53, C10orf90, C12orf56, C13orf42, C18orf63, C19orf81, C1QTNF7, C1orf226, C1orf87, C1orf94, C22orf23, C22orf42, C2CD4D, C2orf72, C3orf70, C7, C7orf57, C8A, C8B, C9orf152, C9orf43, CA10, CA12, CA5A, CA7, CABP1, CABP2, CABYR, CACHD1, CACNA1B, CACNA1C, CACNA1S, CADM3, CADPS, CAGE1, CALB2, CALCA, CALCR, CALHM1, CALY, CAMKV, CAP2, CAPN11, CAPN13, CAPN14, CAPN6, CAPN8, CARD16, CASQ2, CASR, CATSPERD, CATSPERT, CCDC148, CCDC150, CCDC158, CCDC163, CCDC190, CCDC198, CCDC200, CCDC27, CCDC33, CCDC38, CCDC40, CCDC60, CCDC63, CCDC68, CCL14, CCN4, CCNB3, CD163L1, CD1E, CD207, CD276, CD5L, CDC20B, CDC45, CDCA2, CDCP2, CDH11, CDH13, CDH16, CDH17, CDH3, CDH5, CDH6, CDO1, CDS1, CEACAM20, CECR2, CELA2B, CELA3B, CES3, CES5A, CFAP107, CFAP144, CFAP206, CFAP20DC, CFAP263, CFAP43, CFAP52, CFAP57, CFAP61, CFAP65, CFAP69, CFAP77, CFAP91, CFAP96, CFB, CFI, CGNL1, CHDH, CHGA, CHGB, CHIA, CHL1, CHRDL2, CHRM4, CHRNB3, CHRNB4, CHST3, CIB4, CIDEA, CIMAP1A, CIMAP1C, CIMAP3, CIMIP1, CLCA1, CLCA2, CLCNKA, CLDN11, CLDN12, CLDN14, CLDN18, CLDN19, CLDN4, CLEC3A, CLEC4M, CLIC6, CLMP, CLSTN2, CLUL1, CMPK2, CMYA5, CNBD2, CNDP1, CNGA1, CNGA2, CNGA3, CNKSR3, CNTN2, CNTN3, CNTN4, CNTNAP4, CNTNAP5, COL11A2, COL12A1, COL13A1, COL14A1, COL15A1, COL16A1, COL1A1, COL1A2, COL21A1, COL22A1, COL24A1, COL25A1, COL26A1, COL28A1, COL2A1, COL4A1, COL4A5, COL4A6, COL5A1, COL6A3, COL6A5, COL9A1, COX16, CPA1, CPA2, CPA4, CPA6, CPEB1, CPN1, CPS1, CPXM2, CRB1, CRIPTO, CRNN, CRYAA, CRYM, CSF3, CSMD2, CSRNP3, CSRP2, CST9, CSTA, CTCFL, CTNNA3, CTSV, CTTNBP2, CXCL12, CYP11A1, CYP11B2, CYP19A1, CYP1A1, CYP26B1, CYP27B1, CYP27C1, CYP2B6, CYP2E1, CYP2F1, CYP39A1, CYP3A4, CYP3A43, CYP46A1, CYP4A11, CYP4A22, CYP4B1, CYP4F11, CYP4F8, CYP4X1, CYP8B1, CYS1, DAB2IP, DAO, DAW1, DCDC1, DCDC2, DCLK1, DCLK3, DCT, DCX, DDAH1, DDC, DDR2, DDX25, DDX4, DENND2B, DEPDC4, DEUP1, DGKI, DHRS2, DIO1, DIO2, DIPK2B, DLGAP2, DLL4, DMBT1, DMC1, DMRTB1, DNAH10, DNAH12, DNAH14, DNAH2, DNAH3, DNAH5, DNAH6, DNAH8, DNAH9, DNAI1, DNAI7, DNAJB13, DNAJB8, DNAJC5G, DNASE1L3, DNER, DNMT3B, DOC2B, DOCK1, DQX1, DRC11, DRC11L, DRC3, DRC5, DRD1, DRP2, DSC3, DSCAML1, DSG1, DSG2, DSG3, DUOX2, DUSP29, DYNC1I1, DYNLT5, DYTN, DZIP1, E2F7, EBF2, ECM2, ECT2L, EDA2R, EFCAB3, EFCAB6, EFCAB8, EFR3B, EGFL6, EGFR, EHF, EIF4E1B, ELF5, ELMOD1, ELOVL2, EML1, EMP2, ENO4, ENOX1, ENPEP, ENPP1, ENPP6, ENPP7, ENTREP1, EPB41L4B, EPCAM, EPCIP, EPHA10, EPHA2, EPSTI1, ERC2, ERICH6B, ERN2, ESM1, ESRP1, ESRRB, ESYT3, ETNPPL, ETV3L, ETV4, ETV5, EVX1, EXD1, EXOC3L4, EYA2, EYA4, F10, F11, F3, FABP1, FABP3, FABP6, FAIM2, FAM107A, FAM135B, FAM149A, FAM163A, FAM186A, FAM186B, FAM217A, FAM221B, FAM47E, FAM78B, FAM9B, FANCD2OS, FAT2, FAT3, FAXC, FBLIM1, FBN1, FBP2, FBXL2, FBXO27, FBXO47, FBXW10, FBXW10B, FBXW12, FCAMR, FCN2, FCRL4, FER1L5, FER1L6, FERMT1, FERMT2, FETUB, FGA, FGD5, FGF1, FGF9, FGL1, FHAD1, FILIP1, FKBP10, FLG2, FLRT2, FNDC8, FOLR1, FOXF1, FOXI1, FOXN4, FRAS1, FREM1, FRG2C, FRMD5, FRMD6, FRMD7, FRMPD1, FRMPD2, FRMPD4, FSD2, FSTL4, FXYD3, FYB2, FZD4, GABBR2, GABRA3, GABRB3, GABRE, GABRP, GABRQ, GABRR1, GABRR2, GAL, GALNT15, GALNT16, GALNT8, GALNTL5, GARIN1B, GARIN2, GARIN4, GARNL3, GAS2L2, GBX2, GCKR, GCM2, GCNT3, GDA, GDPD2, GDPD4, GHR, GHRHR, GJA5, GJB3, GJB4, GJB5, GJC1, GJD2, GLDN, GLP2R, GLRA1, GLRA2, GLRA3, GLT8D2, GNG4, GOLT1A, GP2, GPC3, GPNMB, GPR137C, GPR149, GPR151, GPR156, GPR158, GPR173, GPR176, GPR179, GPR26, GPR45, GPR50, GPR83, GPRC5A, GPRIN2, GRAMD2A, GRB7, GREB1, GREB1L, GRHL2, GRHL3, GRIA1, GRIK3, GRIN2A, GRIN2B, GRM4, GRM5, GRM6, GRM7, GRM8, GSG1, GSG1L, GUCA1A, GUCY2C, GUCY2F, GXYLT2, GYG2, GYS2, HABP2, HAO2, HECW1, HEPHL1, HERC5, HFM1, HHIPL2, HHLA1, HIF3A, HJV, HMCN1, HMGA2, HMGB2, HMGCS2, HNF1B, HNF4A, HNRNPCL1, HOGA1, HORMAD2, HOXB6, HOXB8, HOXB9, HOXC12, HOXC6, HPCA, HPDL, HPSE2, HPX, HRC, HRG, HROB, HS3ST2, HSD17B2, HSF2BP, HSPA12A, HSPB7, HSPB8, HTR1D, HTR2A, HTR2C, HTR3B, HTR3C, HTR4, HTR5A, HUNK, HYDIN, IFI44, IFI44L, IFI6, IFIT1, IFIT3, IFITM3, IGDCC3, IGF1, IGF2BP1, IGFN1, IGLON5, IGSF1, IGSF21, IGSF5, IL12B, IL13, IL17D, IL17RD, IL17RE, IL22RA1, IL23R, IL36R, ILDR2, INA, INHBA, INMT, INSRR, IP6K3, IQCH, IQGAP3, IQUB, ISG15, ISX, ITGA11, ITGA8, ITIH2, ITIH3, ITIH5, ITIH6, ITPRID1, IYD, IZUMO1, JCAD, KASH5, KAZN, KCNA10, KCNB1, KCNE4, KCNG4, KCNH1, KCNH4, KCNH5, KCNK1, KCNK16, KCNS2, KCNU1, KCTD19, KDR, KIAA1210, KIAA1217, KIAA1549L, KIAA1755, KIF12, KIF17, KIF18B, KIF4A, KIF6, KIRREL1, KLB, KLF17, KLHL10, KLHL31, KLHL38, KLK10, KLK4, KLK5, KLK7, KNCN, KNG1, KPNA7, KRABD1, KRT12, KRT13, KRT14, KRT15, KRT16, KRT20, KRT24, KRT25, KRT27, KRT28, KRT3, KRT31, KRT32, KRT33A, KRT33B, KRT34, KRT36, KRT37, KRT38, KRT4, KRT40, KRT6A, KRT6B, KRT6C, KRT71, KRT74, KRT75, KRT76, KRT81, KRT82, KRT84, KRT85, KSR2, LACTBL1, LAD1, LAMA1, LAMA3, LAMA4, LAMB4, LAMC2, LAMC3, LAMP3, LARP6, LBP, LCTL, LDB2, LDHC, LGI1, LGI2, LGI3, LGR5, LHCGR, LHFPL6, LHX6, LHX9, LIFR, LIMCH1, LIN28B, LINGO2, LINGO4, LIPG, LNP1, LONRF2, LPIN3, LPO, LRCH2, LRGUK, LRIG3, LRIT2, LRIT3, LRP2, LRP4, LRP5, LRRC10, LRRC15, LRRC2, LRRC36, LRRC49, LRRC55, LRRC74A, LRRC9, LRRN3, LRTM2, LSM3, LTK, LURAP1, LVRN, LY6E, LY6K, LYPD6B, LYZL6, MAGEA11, MAGEC1, MAGEC2, MAJIN, MALL, MAOB, MAP1B, MAP3K19, MAP6, MAPT, MARVELD3, MASP1, MAT1A, MATCAP2, MATN2, MATN3, MATN4, MB, MC2R, MC3R, MCHR1, MCHR2, MDGA2, MEGF10, MEGF11, MEIOB, MEP1A, MEP1B, MET, MFAP2, MID1, MINDY4, MIP, MIPOL1, MKRN2OS, MLIP, MLPH, MMD2, MMP13, MMP2, MMP20, MOBP, MOCOS, MOG, MOGAT2, MOV10L1, MPP2, MPP3, MPP4, MPPED1, MPPED2, MRGPRX1, MRO, MROH2B, MROH8, MROH9, MS4A10, MS4A15, MS4A4A, MS4A8, MTUS2, MUC13, MUC16, MUC17, MUC19, MUC22, MUC3A, MUCL3, MUSK, MYBPC1, MYCBPAP, MYH1, MYH13, MYH15, MYH2, MYH4, MYH6, MYH7, MYH8, MYLK2, MYLK4, MYMK, MYO18B, MYO1A, MYO1H, MYO3A, MYO5C, MYOC, MYOG, MYOM3, MYOT, MYPN, MYRFL, MYRIP, MYT1, MYT1L, NALCN, NAV2, NCKAP5, NCMAP, NCR3LG1, NCS1, NDST3, NDUFB3, NDUFS5, NEK10, NEK2, NEK5, NES, NEUROD2, NFASC, NGF, NKAIN1, NKAIN2, NKAIN4, NLRP10, NLRP11, NLRP13, NLRP14, NLRP4, NLRP5, NLRP7, NLRP8, NLRP9, NME5, NMUR2, NOS1, NOS1AP, NOS2, NOSTRIN, NOVA1, NOVA2, NOX1, NOX5, NPAS2, NPAS4, NPHP1, NPHS1, NPNT, NPPA, NPY1R, NR1H4, NR1I2, NR5A1, NR5A2, NRAP, NRCAM, NRG4, NRK, NRSN1, NSG2, NT5C1A, NTF3, NTM, NTRK2, NTRK3, NTSR2, NUP62CL, NUTM1, NWD1, NXN, OAS1, OAS2, OAS3, OBP2B, OCLN, OCSTAMP, ODAD2, OGN, OIT3, OLFML3, ONECUT2, OPALIN, OPCML, OPN5, OR1K1, OTOA, OTOGL, OTOP1, OTUD7A, OTX2, OVCH2, OVOL2, P3H2, P4HA3, PADI1, PADI3, PAEP, PAGE4, PAK3, PAK5, PALM2AKAP2, PAMR1, PAPOLB, PAPPA, PAQR5, PARVA, PASD1, PAX7, PBK, PCARE, PCDH19, PCDHA2, PCDHB5, PCK1, PCOLCE2, PCSK1, PDE10A, PDE11A, PDE1C, PDE6A, PDE6C, PDGFRA, PDILT, PDLIM3, PDPN, PDYN, PDZRN4, PEBP4, PEG3, PEX5L, PFKFB1, PGC, PGLYRP3, PGLYRP4, PGPEP1L, PHF21B, PHKA1, PIEZO2, PIMREG, PIR, PIRT, PITPNM3, PIWIL1, PIWIL2, PIWIL3, PKD1L2, PKDREJ, PKHD1, PKNOX2, PLA1A, PLA2G2A, PLA2G2C, PLA2G2D, PLA2G2F, PLA2G3, PLA2G4D, PLA2G4E, PLA2G4F, PLA2G5, PLA2R1, PLCB4, PLD5, PLEKHA4, PLEKHA6, PLEKHD1, PLEKHG4B, PLEKHH2, PLEKHS1, PLIN1, PLP1, PLPP2, PLPP4, PLS3, PM20D1, PNLDC1, PNLIPRP1, PNMA2, PNMA5, PNPLA3, POPDC1, POU2AF2, POU2F3, POU3F2, POU6F2, PPEF1, PPEF2, PPM1E, PPP1R36, PRAC2, PRAME, PRAMEF1, PRAMEF12, PRB3, PRDM12, PRDM16, PRDM7, PRELP, PREX2, PRKAA2, PRKAG3, PRMT8, PRND, PRODH, PRODH2, PROM1, PROZ, PRR23E, PRRG3, PRSS54, PRSS55, PRTG, PSG2, PSG3, PSG4, PSG5, PSG7, PSG8, PSG9, PSORS1C1, PTCHD1, PTGR1, PTPN21, PTPN3, PTPN5, PTPRB, PTPRD, PTPRQ, PTPRR, PTPRT, PTPRU, PWWP3B, PYGO1, R3HDML, RAB3B, RAD21L1, RAET1E, RALYL, RANBP17, RAPGEF4, RASL12, RASSF8, RBBP8NL, RBFOX2, RBFOX3, RBMXL2, RBP1, RBP2, RDH12, REEP1, RELN, REM1, REN, RERG, RFLNA, RFPL3, RFX4, RFX6, RFX8, RGR, RGS22, RGS4, RGSL1, RHBDL2, RHBDL3, RHBG, RHOJ, RHPN2, RIMKLA, RIPK4, RNASE2, RNASE3, RND1, RNF128, RNF150, RNF17, RNF212B, ROBO2, ROBO4, ROPN1B, ROS1, RPL23, RPL26, RPL34, RPTN, RSAD2, RSPO1, RTBDN, RTL1, RTL9, RXFP1, RXFP2, RXRG, RYR3, S100A2, S100A7A, S100A8, SAG, SAGE1, SALL4, SAMD13, SAXO2, SCAND3, SCARA5, SCEL, SCG3, SCG5, SCHIP1, SCN10A, SCN11A, SCN2A, SCNN1G, SCUBE1, SDK1, SEC14L6, SEC16B, SEL1L2, SELE, SEMA6D, SERPINA10, SERPINA11, SERPINA12, SERPINA3, SERPINA4, SERPINA5, SERPINB13, SERPINB5, SERPINB7, SERPING1, SERTAD4, SFTPA1, SFTPA2, SGCG, SGK2, SH2D4A, SH2D5, SH3D19, SH3GL2, SH3GL3, SHANK2, SHBG, SHC4, SHCBP1L, SHISA2, SHISA9, SHISAL1, SIM2, SIX4, SLC10A1, SLC12A3, SLC12A5, SLC13A2, SLC13A3, SLC13A5, SLC14A2, SLC15A1, SLC16A12, SLC17A3, SLC17A4, SLC17A8, SLC19A3, SLC22A10, SLC22A2, SLC22A24, SLC22A7, SLC22A8, SLC22A9, SLC24A2, SLC25A18, SLC25A27, SLC25A41, SLC26A3, SLC26A4, SLC26A5, SLC26A9, SLC28A2, SLC28A3, SLC2A10, SLC2A2, SLC2A7, SLC30A10, SLC30A8, SLC35F1, SLC35F4, SLC36A3, SLC38A8, SLC39A12, SLC44A3, SLC45A2, SLC47A1, SLC47A2, SLC4A10, SLC4A11, SLC4A9, SLC5A1, SLC5A11, SLC5A12, SLC5A4, SLC6A1, SLC6A13, SLC6A14, SLC6A2, SLC6A20, SLC6A5, SLC7A14, SLC7A2, SLC7A3, SLC7A4, SLC7A9, SLC9A2, SLC9A4, SLC9C2, SLCO1A2, SLITRK2, SMAD6, SMC1B, SMIM21, SMOC2, SMYD1, SNAP25, SNCB, SNTG2, SNX31, SOHLH1, SORBS2, SORCS1, SORCS2, SOST, SOX1, SP6, SPACA1, SPACA3, SPACA7, SPAG17, SPARCL1, SPATA18, SPATA3, SPATA31E1, SPATA31F1, SPATA31G1, SPDEF, SPHKAP, SPINK5, SPMAP2, SPMIP5, SPMIP6, SPO11, SPPL2C, SRARP, SRD5A2, SRL, SRPX2, SRRM4, ST18, ST6GALNAC5, ST8SIA2, ST8SIA3, ST8SIA5, STAB2, STARD13, STC2, STEAP2, STK31, STK32A, STMN4, STOX2, STRA6, STRC, STXBP5L, SULT1C2, SULT4A1, SUN3, SUN5, SV2B, SVEP1, SVOP, SVOPL, SYCE1, SYCP1, SYN3, SYNDIG1, SYNDIG1L, SYNPO2L, SYPL2, SYT13, SYT14, SYT6, SYT9, SYTL5, TAF7L, TANC1, TAT, TBC1D21, TBR1, TBX1, TBX15, TBX20, TBX4, TBX5, TCHHL1, TCP11, TDRD1, TDRD12, TEAD1, TEAD4, TECTB, TEKT1, TEKT3, TEKT5, TEKTL1, TENM2, TERB1, TERB2, TEX11, TEX14, TEX15, TEX19, TEX35, TEX38, TF, TFAP2C, TGM4, TGM5, TGM6, TGM7, THAP10, THPO, THSD4, THSD7B, THY1, TICRR, TIE1, TIMP3, TIMP4, TINAGL1, TINCR, TIPE3, TJP1, TLCD5, TLL2, TLN2, TM4SF1, TMC1, TMC2, TMC3, TMC7, TMEM100, TMEM125, TMEM130, TMEM132B, TMEM150C, TMEM163, TMEM178A, TMEM213, TMEM233, TMEM247, TMEM266, TMEM82, TMEM98, TMPRSS11A, TMPRSS2, TMPRSS4, TNC, TNFAIP6, TNN, TOM1L1, TOMM7, TOPAZ1, TOX3, TPH1, TPH2, TPTE2, TRIM29, TRIM31, TRIM42, TRIM55, TRIM63, TRIML1, TRIP13, TRMT9B, TRPA1, TRPC5, TRPM1, TRPM8, TRPV3, TRPV6, TSBP1, TSHR, TSLP, TSPAN1, TTLL2, TTLL6, TTLL9, TUBA3E, TULP1, TULP2, TXN, TXNRD3, UBE2QL1, UBE2U, UGT3A1, UGT3A2, UMOD, UNC13A, UNC13C, UNC45B, UNC5D, UNC79, UNC80, UNC93A, UPK1B, UQCRB, USP29, USP43, VASH2, VAT1L, VIPR2, VN1R1, VSIG10L, VSTM2A, VSTM4, VSX2, VTCN1, VWA3A, VWA5B1, WDR31, WDR64, WDR72, WDR87, WDR88, WDR93, WEE2, WFDC3, WFDC5, WIPF3, WNK3, WNK4, WNT4, WNT8A, WNT8B, WSCD1, WSCD2, XDH, XG, XIRP1, XIRP2, XKR5, YAP1, YBX2, YOD1, ZBBX, ZDHHC15, ZFPM2, ZMAT4, ZNF215, ZNF334, ZNF423, ZNF454, ZNF488, ZNF534, ZNF560, ZNF610, ZNF667, ZNF677, ZNF704, ZNF705G, ZNF750, ZNRF4, ZP2, ZPLD1, ZSCAN31, ZSCAN5B, ZSCAN5C, ZYG11A
Column: 1471-2105-16-S13-S10-S5.xlsx-Gene_trim_remDup_0-CFTR

Paper: PMC4597324 (part 5 of 10)
